Paper: PMC13715473
Source: Rummagene, which extracts columns of genes from supplementary tables. Genes are given as human symbols even where the study used another organism, and not in the table's order.

Column: v1.xml-1-Gene; v1.xml-2-Unnamed_0
Genes (14): ABL1, ADRB1, CDK4, DRD2, EGFR, ERBB2, HRH1, HTR1B, IGF1R, IKBKB, MAOA, PPARG, SLC6A3, TNF
